Paper: PMC6175842
Gene lists read by software from the paper's tables and supplementary files (Rummagene). Names were converted to human gene symbols, whatever the organism studied; row order is not kept.

Column: 41598_2018_Article_33272.nxml--Protein_symbol_name
Caption: The SOMAscan experiment provided us expression values for 1,**3**  Significantly up-regulated proteins between ‘severe rejection’ and ‘no-rejection’ groupsMMP3ACY1IL1R2SERPINA4CPB2
Genes (5): CPB2, ACY1, MMP3, SERPINA4, IL1R2
